Paper: PMC13634760
Source: Rummagene, which extracts columns of genes from supplementary tables. Genes are given as human symbols even where the study used another organism, and not in the table's order.

Column: mmc4.xlsx-Sheet1-Unnamed_0
Genes (7): SPP1 S1PR3 BMP2 S1PR2 S1PR4 S1PR5 S1PR1
